Gene lists read by software from the paper's tables and supplementary files (Rummagene). Names were converted to human gene symbols, whatever the organism studied; row order is not kept.

Genes (8): CD19, CD4, CD40, CD5, CD80, CD86, FCER2, PTPRC
Column: viruses-12-00822.nxml--Antibody
Caption: with anti-CD32/CD16 (10 min, 4 °C), cells were incubated with surface antibodies listed in **Table 2**  List of antibodiesB220CD3CD4CD5CD19CD23CD40CD45.2CD80CD86IA-IE

Paper: PMC7472339
